Paper: PMC4849730
Gene lists read by software from the paper's tables and supplementary files (Rummagene). Names were converted to human gene symbols, whatever the organism studied; row order is not kept.

Column: pone.0154313.s005.xlsx-Somatic_Mutation-Gene_Symbol
Caption: and PRSS1 (S2 Table). LLR identified 13 somatic mutations as significant (Table 4 and **S3 Table**)  List of significant molecular predictors selected with LLR. Genes with non-zero penalized regression coefficients (β) in Lasso regression model are shown.(XLSX)  Click here for additional data file
Genes (10): CD68, CERS5, COA7, DHX16, EPHA1, IDH1, LUZP1, SFTPA1, SPTBN2, ST3GAL3

Column: pone.0154313.s005.xlsx-Gene_Expression-Gene_Symbol
Genes (82): ADAM22, ADI1, ATP1B4, ATP2B1, ATP4A, BLVRA, BORCS6, BTG2, CAPN10, CCL8, CELF3, CNR1, CPA1, CRAT, CRLF1, CRLF2, CXCR1, DHRS2, DLX4, DRG2, EED, F12, FGF20, FKBP1A, GATD3, GFRA1, GIT1, HMHB1, IQSEC2, ITGB1BP1, LGALS8, LIPC, LRRC14, MAGEC1, MAPK1, MELTF, MLH3, MLNR, MPHOSPH6, MTAP, NEBL, NECAB3, NEUROG1, NOS3, NRP2, NUP214, OR2B2, OS9, OSBPL9, PAQR5, PDCD1LG2, PI15, PLCB1, REM1, RIMS2, RNF8, RPRM, RRAS2, RSU1, SCG5, SEPHS1, SGCD, SHOX2, SIKE1, SLC25A20, SNX24, SPTLC2, STAM, TAF4, TAL1, TCF25, TESPA1, TGFA, THOC5, TMEM161A, TNFSF8, TRPC6, TRPM3, TSHR, WWOX, ZBTB3, ZIC3

Column: pone.0154313.s005.xlsx-DNA_Methylation-Gene_Symbol
Genes (39): AMOT, AP3B2, ARMCX3, BCLAF3, CAV1, CBR1, CDKN1B, CXCL1, DCPS, DEF8, DUSP22, EPOR, FGFR2, GABRA2, GFRA3, HACL2, HS1BP3, KDELR3, LETMD1, LLGL1, MFF, NDUFAF6, NLRP4, PIGS, PLPPR1, PURB, QNG1, RBP4, RSPO3, SMARCA4, STX17, TMED10, TMEM25, TNS4, ULBP2, VIM, ZNF221, ZNF33B, ZSCAN21

Column: pone.0154313.s004.xlsx-Somatic_Mutation-Gene
Caption: variants are well-known to correlate with GBM survival time such as IDH1 and PRSS1 (**S2 Table**)  List of features that are statistically significant associations with LTS GBM under ULR model.For somatic point mutation, genes with unadjusted p < 0.05 are shown. For the other classes of data, genes with adjusted q < 0.05 (Bonferroni correction, i.e. pbonf) were shown. “Estimate” is the coefficient associated with the variable; “Std.Error” is the standard error associated with these estimates; “Pr (>|z|)” is the p-value associated with the z-value.(XLSX)  Click here for additional data file
Genes (10): DHX16, DOCK5, IDH1, LRRC55, MAGEB6, MED12L, PDE4DIP, PLCG2, PRSS1, TLN2

Column: pone.0154313.s004.xlsx-Gene_Expression-hgnc_symbol
Genes (29): ADK, ATP5F1C, CDC123, CHL1, CUTC, DDX50, DYNLT3, ECD, EFEMP2, GDI2, GTPBP4, LGALS8, MICU1, MSRB2, MTPAP, PDGFA, PDPN, PDSS1, PINLYP, REM1, RPP30, RPP38, RUBCNL, SEPHS1, SLC43A3, TFDP2, TIMM23, TNFAIP6, WAC

Column: pone.0154313.s004.xlsx-DNA_Methylation-hgnc_symbol
Genes (31): ACADS, ACTC1, CABCOCO1, CBR1, COL19A1, DRC1, ENPP2, EPHX2, ERBB2, FRZB, GNMT, GPR68, KHDRBS3, LZTS2, MT1F, NAALAD2, PDPN, PRICKLE3, PRODH, PTPRT, QNG1, RAB27B, RASL12, RBP1, RPP25, SHROOM3, SSH3, TGFB2, TMEM144, TOM1L1, ZNF296

Column: pone.0154313.s004.xlsx-CNV-Gene
Genes (10): C1QL3, CUBN, HACD1, MRC1, RSU1, SLC39A12, ST8SIA6, STAM, TRDMT1, VIM
